Gene lists read by software from the paper's tables and supplementary files (Rummagene). Names were converted to human gene symbols, whatever the organism studied; row order is not kept.

Genes (5): CLIC1 GPANK1 BAG6 C6orf47 PRB3
Column: v1.xml-Table_1-Rat_ID

Paper: PMC3376665
